Source: Rummagene, which extracts columns of genes from supplementary tables. Genes are given as human symbols even where the study used another organism, and not in the table's order.

Genes (270): LCMT2, IDI1, NFYB, NUMA1, PGAM1, API5, MTCH2, HMOX2, CMC2, THEM6, TPST2, AP2A2, EMC1, ASAH1, XPO5, ESF1, SF3B1, SLC25A10, TOR1A, FLNA, TANC1, LIMS1, ABCD2, UHRF1, ASCC3, MYH9, ZPR1, UTP20, GANAB, NOP2, PGK1, EEA1, PGM1, CENPC, COQ5, PTGR1, DCPH1, CERS2, DDX5, ATP7A, GLRX3, YLPM1, CHAF1A, ADA, ELP2, AIMP2, PDE12, ANXA6, ZFR, AGPS, ECH1, RHOT2, TWSG1, RNF20, SF3A1, STIP1, TWF2, HNRNPU, RAB9A, VASP, MATR3, SCYL1, SALL4, CAP2, EXOG, TPM1, SMC2, STAT1, HAUS1, HADHA, DDAH1, EIF3F, EIF3L, CCAR2, OSBP, RRP1, NAA15, TYRP1, FLNB, COPS4, MT-CO3, RIC8A, UQCRC2, PREP, NOC3L, CARM1, ACACA, CPSF7, VCL, DNMT1, NOP58, NCLN, VAT1L, TWF1, BAG6, PPM1F, DDX21, TBCD, ZFPL1, ACTN1, UBA1, YAP1, DMAP1, UGDH, MRE11, KDM3B, GNAI3, NRBP1, CAND2, PSMD2, MRI1, CD2AP, POGZ, CALD1, TADA3, FLNC, EGFR, MLEC, CDC5L, PYGB, CSE1L, H1-10, MORC2, RFX3, COIL, ABI1, SIN3A, FKBP8, HUWE1, APLP2, SYMPK, RRM1, HINT2, SSBP1, DNM2, HAGH, SACM1L, TGM2, AACS, ALDH18A1, CDS2, DNAAF2, NEK9, IPO5, MSH2, UBN2, LDB1, MAP1B, POP1, HNRNPM, NEFL, DDC, RPN2, DTD1, EIF3M, ATRX, NOMO2, SART3, MSH6, AP2B1, CUL4A, CHMP7, ANXA4, KIF3B, GFPT1, PALLD, PARVA, CSK, NOMO3, BAG3, RBM28, BZW1, FAS, CYGB, GSDME, CNN3, HAUS6, ADH5, SARNP, SCRIB, PEX19, RIF1, EEF1A1, ELP1, TLE4, TPR, CISD1, HK2, UBA5, BASP1, NMT1, EDC4, CDK13, TBCK, SFXN1, ACTN4, RO60, KRT8, DCXR, CELF3, STK10, UBR4, TRNP1, SUGP2, TBL3, STT3B, DCTN1, RBM14, PDE3A, NCAM1, RPA1, SEC62, CCNL2, MCAM, EPB41, CHEK1, AGO1, TRMT1, TUT4, MSMO1, PHB1, CETN2, CKAP5, AP3B1, MVP, CBR1, GOSR2, GLDC, EEF2, ARPC4, CDK6, DAD1, UQCRC1, LARP1, GPC6, SUSD2, NSD2, EPHA2, ADAR, DOCK1, ETFA, OGA, MGMT, DHX9, FXR2, PRDX1, SHC1, NEFM, TRIM24, MTA1, DDX18, ALCAM, ZMYM3, CMTR1, AGAP1, BAZ1B, TLN1, SFXN2, LSS, COPA, PHF14, PLEC, SNX1, HNRNPF, PSME1, EXTL3, PCM1, POLR3A, RAB1B, POLR1D
Column: 40478_2024_1915_MOESM1_ESM.xlsx-Supplementary_Table_1-Unnamed_1

Paper: PMC11662730
